Paper: PMC12325321
Source: Rummagene, which extracts columns of genes from supplementary tables. Genes are given as human symbols even where the study used another organism, and not in the table's order.

Column: fimmu-16-1617707.nxml-Table_2-Antibody
Genes (31): CCR7 CD14 CD164 CD19 CD2 CD244 CD33 CD34 CD38 CD4 CD44 CD5 CD53 CD69 CD7 CD74 CXCR4 FCGR1A IL3RA ITGB7 KLRB1 MME MPL NCAM1 PROM1 PTPRC SELPLG TFRC THY1 TNFRSF1A TNFRSF1B

Column: Table1.xlsx-Cluster0-gene
Genes (69): ASF1B ATAD2 AURKB C21orf58 CDC45 CDCA2 CDCA4 CDCA5 CDK1 CDK4 CDKN2D CENPM CLSPN DHFR DUT E2F8 ESCO2 FAM111A FBXO5 FEN1 FOXM1 GTSE1 H1-10 H1-2 H1-3 H1-4 H1-5 H2AC11 H2AC12 H2AC16 H2AC20 H2AC8 H2AX H2AZ1 H2BC9 H3C2 H3C4 H3C7 H3C8 H4C3 H4C5 JUN KIF11 KIFC1 MKI67 MYBL2 NCAPG NCAPH NDC80 NFKBIA NUSAP1 PCLAF PCNA RAD51AP1 RANBP1 RRM1 RRM2 SAC3D1 SIVA1 SKA3 SPC25 TACC3 TK1 TMEM106C TUBA4A TUBB TYMS UBE2T ZWINT

Column: Table1.xlsx-Cluster1-gene
Genes (53): AHSA1 ANP32E BCL11B BIRC5 CALR CCNB1 CCNB2 CCT5 CD1E CDC20 CDKN3 CDV3 CENPF DDX21 DKC1 DNAJA1 DYNLL1 EIF4G2 EIF5A GPR183 GSPT1 HMGB2 HMMR HNRNPH3 HSP90AA1 HSP90AB1 HSP90B1 HSPA5 HSPD1 HSPE1 HSPH1 IGLL1 ILF2 LYAR MAT2A NDUFC1 NOP58 NRARP NUCLEOLIN ODC1 PTP4A2 PTTG1 RAN RSL1D1 SET SFPQ SLIRP SYNCRIP TCP1 TFRC TUBA1A UBE2S WDR43

Column: Table1.xlsx-Cluster2-gene
Genes (13): CD7 DUSP6 IL32 IQGAP2 LGALS1 LTB MAL NOSIP PRMT7 S100A11 S100A4 S100A6 TMSB10

Column: Table1.xlsx-Cluster3-gene
Genes (96): ABCC1 AEBP1 AHNAK ARGLU1 ARID1B ARL4C ARL6IP1 ASPM BCL11B BCL2 CANX CCDC141 CD1E CD74 CD82 CD99 CDCA7 CDK6 CENPF CEP70 CHRNA6 COL6A2 CSF2RB CXCR4 DDX17 DOCK5 DPP4 DST ELOVL5 EMB ETS2 FLNA GDF11 GNA15 GNAL HELLS HLA-A HLA-B HLA-DPA1 HLA-DRA HLA-DRB1 IGLL1 IL7R ITGA1 ITGA4 KDM5B KPNA2 KREMEN2 LBR LEF1 LTA LTB MACF1 MAL MARCKS MED13L MSI2 MYB MZB1 NFE2L3 NKTR NOTCH1 NUCB2 OSM PAG1 PCNX4 PDGFA PECAM1 PIM1 PSAP RAB11FIP1 RRBP1 SCN9A SELL SFXN1 SLC1A4 SLC35F3 SLC38A1 SLC5A3 SLC7A5 SPN SPTBN1 STT3B SYNE2 TFDP2 TFRC TMEM131L TOP2A TSC22D1 TTN UBE2C VMP1 WSB1 XBP1 ZBTB16 ZFHX3

Column: Table1.xlsx-Cluster4-gene
Genes (232): AAK1 ABI3 ACP5 ACTN4 ACTR2 ACTR3 ADAM8 ADD3 AHR AKAP13 AKNA APOBR ARAP2 ARHGAP9 ARID5A ARPC1B ARPC5 ASB2 ASCL1 ATP10A ATP8B4 BHLHE40 BTG2 C9orf78 CALCOCO2 CALHM6 CAMK1 CCDC69 CCL5 CCND2 CCR6 CD244 CD3E CD48 CD52 CD55 CD59 CD81 CD96 CDC42SE1 CDH17 CFLAR CKLF CLEC2B CLEC2D CLEC4A CLECL1 CNN2 COTL1 CRIP1 CRTAM CTSC CTSZ CYBA CYP1B1 DOCK10 DUSP4 DYRK2 EHD1 ELOVL6 EML4 ENTPD1 ERAP2 EVA1B F2R FAM107B FBXO6 FCER1G FES FGR FOXN3 FURIN GFOD1 GLIPR1 GLO1 GNPTAB GPAT3 GPR15 GPR34 GSN GSR GZMA GZMB HDLBP HECTD1 HERC1 HIC1 HLA-E HMOX2 HOMER2 HTATSF1 ID2 IFITM2 IFITM3 IFNGR1 IL17RB IL22RA2 IL2RB IL3RA ILK INPP4A INPP5D IPCEF1 IRF1 IRF4 IRF8 IRX3 ISG15 ITGAX ITGB5 ITGB7 ITM2C JAK1 JAML JCHAIN KIT KLRB1 KRT81 KRT86 LACC1 LAPTM5 LCP1 LCP2 LGALS1 LIMS1 LNPEP LSP1 LY86 LYN LZTFL1 MACC1 MAF MAN1A1 MAP3K8 MATK MBNL1 MCUB MKI67 MMP9 MT-ND5 MT-ND6 MT2A MTPN MYBL1 MYH9 MYO1E MYO1F NCOA3 NFKBIZ NKG7 NMRK1 NPTX1 NR4A2 OAZ1 OSTF1 PACS1 PDE7A PDLIM1 PGGHG PIK3CD PIM2 PIP4K2A PKM PLAC8 PLCL2 PLD3 PLEK PLEKHO1 POU2F2 PPM1L PPP1R16B PRAM1 PREX1 PRF1 PSD4 PTBP3 PTEN PTK2B PTMS PTPN22 PTPN6 PTPRC PTPRJ RAB27A RABGAP1L RAP1A RCBTB2 RGS1 RHOBTB3 RHOG RIPOR2 RNF19B RNF213 RPS6KA5 RUFY3 SAMHD1 SLA SLA2 SLAMF7 SLC16A3 SLCO3A1 SMARCA2 SNAP29 SOS1 SPRY1 SRGN STAG3 STAP1 STAT1 STAT4 STK10 STK17A STK17B STOM STX3 SWAP70 TAPBP TESC TGFBR1 TIAM1 TLN1 TMSB4X TYMP UBALD2 UBASH3B VASP VOPP1 VSIR WARS1 WIPF1 YPEL3 ZFP36

Column: Table1.xlsx-Cluster5-gene
Genes (369): AAK1 ACAP1 ACAP2 ACSL4 ACTR2 ADAM10 AGO2 AHI1 AHR AKAP9 AKNA ANKLE2 ANKRD11 ANKRD12 ANKRD28 ANKRD36 ANKRD36C ANKRD44 ARAP2 ARHGAP11A ARHGAP45 ARHGAP5 ARID1B ARID2 ASH1L ASXL1 ATAD2B ATAD5 ATF4 ATF6B ATF7IP ATL2 ATM ATP6V0A2 ATP8B4 ATRX ATXN7 AZIN1 BAZ2B BCAT1 BCLAF1 BHLHE40 BIRC3 BIRC6 BMP2K BPTF BRAF BRCA2 BRD2 BUB1 C21orf58 CAND1 CAPRIN1 CCDC14 CCDC141 CCDC88A CCDC88B CCND2 CCNL1 CD44 CD74 CDC27 CDCA8 CDK1 CDK6 CELF1 CELF2 CENPC CENPE CENPF CEP350 CHD2 CHD9 CIP2A CKAP5 CLEC2D CLTC CNOT1 CNTRL CPAP CPLANE1 CSDE1 CSNK2A1 CWF19L2 CYFIP2 DDHD1 DDX17 DDX3X DENND1B DGKA DIAPH3 DIP2A DLG1 DMTF1 DOCK10 DOCK5 DYNC1H1 DYRK1A ECPAS EIF3B EIF4B EIF4G2 EIF4G3 EIF5B ELAVL1 ELL2 ENTPD1 ERAP2 ERBIN ETS1 EWSR1 EZH2 FAM111A FAM120A FANCI FAR1 FBXO11 FNIP1 FOXN3 FOXP1 FRYL FSCN1 FUS FXR1 G2E3 GCC2 GLS GLUL GNPTAB GOLGA4 GOLGA8A GOLGA8B GOLGB1 GPATCH2L GPBP1 GSE1 GSR HECTD1 HELLS HERC1 HIF1A HLA-DPB1 HLA-DQA1 HLA-DRA HLA-DRB1 HNRNPH1 HOOK3 HYCC2 IGF2BP3 IKZF1 IKZF2 IL33R ILF3 INPP4A INTS1 IPO5 IPO7 ITGA1 ITGAX JARID2 KANSL1 KAT6B KDM2A KIF11 KIF14 KIF18B KIF20B KIT KMT2A KMT2C KNL1 KNTC1 KPNA2 LAPTM5 LASP1 LENG8 LMO4 LNPEP LRPPRC LRRFIP1 LUC7L LUC7L3 MACF1 MAP3K2 MBNL1 MCTP2 MDM4 MDN1 MED13L MED17 MED23 MIS18BP1 MKI67 MMS22L MOB1B MPHOSPH9 MSI2 MT-ND6 MYO1F MYO9B MYSM1 N4BP2L2 NABP1 NBEAL2 NCAPG NCKAP1L NCOA3 NEMF NF1 NFAT5 NFATC2IP NFKBIZ NIPBL NKTR NPEPPS NPIPB5 NSD2 NUP153 NUP160 NUP205 OGA OGT OPA1 OSBPL3 OXSR1 PABPC4 PABPN1 PANK3 PARP14 PARP8 PAXBP1 PBRM1 PCF11 PCM1 PCNT PCNX1 PCNX4 PDE3B PDE7A PDS5A PDS5B PGGHG PHIP PIAS1 PIK3CD PIKFYVE PILRB PKN2 PLCG2 PLK4 PNISR POLE POLQ POLR2J3 PPIP5K2 PPM1L PPP1CB PPP6R2 PPP6R3 PRKAR1A PRKX PRP4K PRPF38B PRRC2A PTBP1 PTBP3 PTCD3 PTEN PTMS PTPN11 PUM2 PUM3 RAD21 RALGAPA1 RANBP2 RBM26 RBM33 RBM5 RERE RESF1 RICTOR RIF1 RNF144A RNF213 RNMT RPS6KA5 RRM2 RUFY3 RUNX3 SAMSN1 SCAF11 SEMA7A SETD2 SETX SFPQ SLC38A2 SLFN13 SMARCA2 SMC1A SMC5 SMCHD1 SMG1 SOS1 SPG7 SREK1 SRGN SRSF1 SRSF10 SSBP3 STARD4 STK4 STT3B STXBP5 SUGP2 SYNC SYNE2 TACC3 TAOK1 TBL1XR1 TCF25 TFRC TGFBR1 TIA1 TIMP1 TMC6 TMEM259 TMPO TNFAIP2 TNRC6B TOP2B TPSAB1 TPX2 TRA2A TRIB2 TRIM56 TRIP12 TRPM7 TTC14 TTN TUBA1C TUG1 TUT4 UBA6 UBE2C UBR5 UPF2 USP15 USP24 USP34 USP8 UTRN VMP1 VPS13C WDR26 WIPF1 WNK1 WSB1 XPO1 XRCC2 ZBTB7A ZEB2 ZFP36L1 ZGRF1 ZMYM2 ZNF207 ZNF292 ZNF518A ZNF638 ZRANB2

Column: Table1.xlsx-Cluster6-gene
Genes (306): AAK1 ABHD17A ACADVL ACAP1 ACTB ACTN4 ACTR3 ADAM19 ADD1 AHI1 AKAP13 ALAS1 ALOX5AP ANKRD44 ANXA1 APOBR ARF6 ARHGAP18 ARHGAP9 ARPC2 ARRB2 ATG16L1 ATP10A ATP5F1E BACE2 BIN2 BTG2 C1orf162 CALM1 CAMK1 CAP1 CAPG CCDC69 CCDC71L CCL5 CD151 CD248 CD38 CD3D CD44 CD48 CD52 CD53 CD63 CD84 CD9 CD96 CDC42SE1 CDKN2D CHD3 CKLF CLDND1 CLEC2B CLECL1 CLIC1 CLIC3 CMIP CMTM6 CNN2 CREB3L3 CRIP1 CRTAM CSK CST7 CTSW CYBA CYP1B1 CYSLTR1 CYTIP DAD1 DDIT4 DOCK8 DOK2 DSEL DUSP6 ECH1 EEIG1 EML4 EMP3 EPAS1 ETFB ETS1 EVA1B F2R FCER1G FGR FLOT1 FOSL2 FUCA1 FXYD5 FYB1 GADD45G GAS1 GATA3 GCSAML GFOD1 GIMAP6 GLG1 GLIPR1 GLIPR2 GLO1 GNLY GPAT3 GPR15 GPR155 GPR171 GPR183 GPSM3 GSR GZMA GZMB GZMM H2AJ HCST HECTD1 HIC1 HIPK2 HLA-E HOXB2 HOXB3 HPGD HPGDS HTATSF1 ICAM3 ID2 IER3 IFITM1 IFITM2 IFITM3 IL10RA IL13 IL18R1 IL2RB IL32 IL33R IL4 IL9R ILK INPP5D IQGAP2 IRX3 ISG15 ISYNA1 ITGB7 ITM2B ITM2C JUP KIT KLRB1 LACC1 LAPTM5 LAT LCP1 LCP2 LEPROTL1 LGALS1 LIF LPCAT2 LSP1 LY6E M6PR MAF MAP1B MAP2K2 MAP3K8 MATK MBOAT2 MBOAT7 MMP25 MSN MYL12A MYL12B MYL6 NCR3 NDFIP2 NFATC3 NFKBIZ NKG7 NMUR1 NTRK1 OSTF1 OTULINL P2RX4 P4HA2 PACS1 PAK2 PALLD PDCD4 PDE3B PDE4D PDE7B PDLIM5 PHTF2 PIK3R1 PIM2 PIP4K2A PLAAT3 PLAAT4 PLAC8 PLCL2 PLIN2 PLP2 PLPP1 PMAIP1 POLD4 PPARG PPP1R18 PRAM1 PREX1 PRF1 PRKX PRMT2IP PTGDR2 PTGS2 PTK2B PTMS PTPN12 PTPN22 PTPN6 PTPRC PTPRJ PYCARD RAB27B RAP1B RASAL3 RASGRP1 RB1 RBM38 RBM47 RCBTB2 REEP3 RFLNB RHOBTB3 RHOC RHOG RNF125 RNF130 RNF145 RPS6KA3 RPS6KA5 S100A10 S100A11 S100A4 S100A6 S100P SAMHD1 SAMSN1 SARAF SDCBP SEC11A SERPINB1 SERPINB6 SERPINB9 SH2D2A SH3BGRL3 SH3BP1 SKAP1 SLAMF1 SLC16A3 SLC25A37 SLC44A1 SLCO3A1 SLFN5 SMARCA2 SMIM24 SMIM3 SNX6 SOS1 SP4 SRGN ST3GAL1 ST6GAL1 STAM STK17A STK17B STK4 STOM SYNGR2 SYTL3 TADA3 TBC1D10C TESC TGFB1 TIAM1 TIMP1 TLN1 TMC6 TMSB4X TNFRSF18 TNFSF10 TNFSF11 TOX2 TPMT TPT1 TRIB2 TSEN54 TXNIP TYROBP VASP WAS YPEL3 ZBTB16 ZBTB24 ZFP36L1 ZMIZ1 ZNF683
